Paper: PMC9481542
Gene lists read by software from the paper's tables and supplementary files (Rummagene). Names were converted to human gene symbols, whatever the organism studied; row order is not kept.

Column: 41419_2022_5233_MOESM2_ESM.xlsx-Sheet1-Unnamed_1
Caption: and endothelial surface markers by flow cytometry using the antibodies listed in Supplementary Table **S1**  Supplementary Table S1
Genes (12): DPP4 ITGB1 PECAM1 MME CD44 THY1 PTPRC CD34 MCAM VCAM1 FUT4 NT5E

Column: 41419_2022_5233_MOESM3_ESM.xlsx-Foglio1-Supplementary_Table_S2_F_forward_primer_R_reverse_primer
Caption: Master Mix Kit, Promega, and custom sequence-specific oligonucleotide primer pairs (listed in Supplementary Table **S2**)  Supplementary Table S2
Genes (11): ADIPOQ ACTA1 GAPDH FABP4 PROCR THY1 COL1A1 TGFB1 ACTB PPARG PDGFRA
